Paper: PMC9297641 (part 41 of 92)
Source: Rummagene, which extracts columns of genes from supplementary tables. Genes are given as human symbols even where the study used another organism, and not in the table's order.

Column: 12920_2022_1306_MOESM3_ESM.xlsx-GO_gene_sets_used_in_the_GSEA-Unnamed_96
Caption: Additional file 3. GO and KEGG gene sets used in the GSEA
Genes (1411): KIF3B, STX16, DISC1, SCP2, YWHAH, RUNX2, TECTA, RTTN, GSTM2, FZD2, SWAP70, RPS15A, TBC1D19, CDK5R2, COQ2, TBC1D17, TGFB1, HNMT, PIGY, MACF1, TMPRSS3, RAB8A, HLA-DQA2, NEDD4, NMI, GLI1, TNFSF4, GATA3, PDK4, SERPINB10, MX2, RNF111, PFN2, TNR, SYF2, ARID1B, LMNA, PTPN6, RAP1B, NAP1L2, NFKB1, RPL5, DDX54, DNAJB9, HMGA2, SMURF1, CTSC, AGL, PSMB9, FZD9, SRF, MTX2, RABL3, USP7, SRGAP2, TRIM17, MRPL16, IL1R1, RALB, GTF2H5, AP4S1, RPL14, CXCL6, IL7R, GDF5, CHMP2A, HLA-A, PER1, FES, GUCA1B, FOXI1, UBE2B, SHH, GK, TBX19, NEFL, GABRA5, F8, TAF6, EXOSC4, UNG, CDC73, SHANK3, GORASP2, BBS12, VPS13B, AVPR1A, SEC61G, PRKCZ, POLE2, RPL10, NOS1, TDRD1, CD96, HDAC4, DKK1, BUB3, IPO9, GDPD1, RIN2, CD22, BRD2, PROK2, PXK, TAF11, STX8, HECW2, ENO3, UPF3B, PPBP, ATM, HEY1, DNASE1L3, PRKCE, NR1I2, EIF2AK3, PIK3C2A, CNOT3, MLYCD, SNX10, SNRPD1, ARRB1, YARS2, NUB1, MIS12, EHMT1, NEUROD2, SLC5A6, TBL1XR1, NDUFS7, CREB3L1, AFF4, MYOG, PSMC3IP, PEF1, VANGL1, TUBB8, HSD11B2, CDK5R1, GNE, MRPS16, KLRC4, EYA4, TNNC2, PDHA1, IL12A, USP33, NKIRAS1, GNPAT, ADAMTSL5, RB1, STAT2, ASAH1, SLC44A1, SPHK2, PHB1, DHX37, SOX12, CASQ1, CHN1, IER5, APCS, TNP1, PRKAR1A, HOXB2, KCNN2, TNFSF13, FLNA, RPS4Y2, DNAJB13, TAF1A, PIK3CA, ANKH, TRAPPC1, PTEN, BPGM, NTNG1, C12orf57, HGF, TAPBP, ADAM15, EEF2, IL2RA, GNB2, SIM1, GMPPA, RPS24, TBX18, TMEM9, SMCHD1, DDX21, FOLR2, EFEMP2, KEAP1, PKD1L3, CCL25, APC, IGFBP3, PGM1, QRSL1, PLEKHA1, GMPPB, IDH2, MED25, DIABLO, SOX4, MGAT1, TXK, CXCR4, HOXA5, MAN2A1, CCDC47, GRN, CRB1, PREX1, MPL, CLEC9A, SLC7A7, MOCOS, PIK3R4, GDI1, DHRS3, SLC35B4, BBS4, VCAM1, ATP1A1, HLCS, CCL2, RAC3, BCOR, TSPO, AAAS, TTN, PLA2G2A, TNFRSF21, APEH, RPL7L1, DYRK1A, PFAS, SPIRE2, MINPP1, PPT1, FADS2, FZD5, SLC4A1, AMHR2, PLA2G3, ADAM17, GBA2, TNFSF12, CCL3, CLDN1, TSC1, STX19, HMGB2, SLC11A2, ATG12, GNAQ, CDKN1C, ABL1, CLCN7, TMEM100, DZIP1L, FBXL3, PDGFA, POLB, IL18RAP, SLC27A1, LPL, IRS2, CCT6A, CYBB, KCNJ10, RHOF, CDK5RAP3, WNT10B, BCAS3, ANXA1, TOP2B, AIP, SDHA, RPA2, SOCS5, PMVK, MTMR9, CDK5RAP1, NDEL1, CSTB, NUP153, LAT, ANLN, TERT, SESTD1, PDE9A, KIF7, RPS10, MAP2K7, G6PC1, AKT3, CD28, IL6R, SHC1, CXCL10, PKP1, VPS4A, ITGB1, GPM6A, APOA1, CFTR, KIDINS220, PIK3R3, PIGL, COMT, LETM1, SDF4, SMARCA5, MBD3, ETF1, N4BP3, FAP, GTF2B, NEK11, MIF, PLEKHF2, NDUFA1, MYB, UBR2, AMACR, NKTR, PLA2G4D, SLC6A13, ERCC4, FANCD2, KIF3C, TRPM2, EXT1, PLK4, SOX10, CAV3, AVP, MDM2, GSN, SNCA, HLA-DQB1, RHOT1, RP9, SHARPIN, TFAP2A, CRADD, KIF1B, SEMA3E, RDX, RAC1, NEK2, VAMP1, RAB11FIP4, UBA52, NONO, ITGA2, GHSR, FIP1L1, SPRY2, SLC2A3, EZH2, PRNP, PDE4C, COL6A3, CXCL3, PTDSS1, KEL, SLC12A6, COL11A2, UNC93B1, NASP, CLPB, MECP2, MYL2, PAK6, OTOF, UBE3A, P2RY10, SDHB, ENPP1, IRX1, ITGAM, OR4S1, CIB1, PEX3, TCN2, MRAS, CHMP7, GCM1, PIK3R5, STX11, KRAS, SECTM1, MVP, SIGIRR, DRG1, COL1A2, PSG11, MINK1, EIF2AK1, SLC2A1, IRS1, MBTPS2, DOK6, PENK, CEP63, USP45, CYFIP1, SMO, SNX12, FCGR2A, PSMD11, FIGN, TBCE, EPB41L5, MGP, BAG3, PIGS, IGFBP4, GLRA1, RPL11, ELAVL3, SYT15, GCNT2, BMPR1A, GPX1, NIPBL, RPS26, CYP17A1, MAP2, NCOR1, LAPTM5, ZBTB20, WFDC10B, RBPMS2, ACTN2, GPD1L, EEF2K, SIRT3, ITPKB, PRPH, IDH1, SCO1, RPL18, COL5A1, TNFSF15, LFNG, EXOSC10, EPHA6, SNRPD3, ATP6V0D2, PPP3CA, ELMO1, CDC5L, HOXA7, PITX1, CALM3, SDCBP, PALS1, OGT, MAPK8, XRCC2, POLR1C, CFHR1, PAK1, SOX13, GATA2, NRAS, WDR5B, TGFBR1, DPM1, STAG2, CALR, ACOT11, INPP5F, DNAI2, TBP, GPI, CDKL5, ITGA1, LEMD3, BCL11A, ASH2L, EIF5B, USP6NL, SCN7A, AUTS2, ELN, BACE1, MAPRE1, TYROBP, RGS11, STRC, EPS8, CDK5RAP2, CNTNAP1, RRM2B, PSMA6, ERF, ASPM, LRRC8C, CHRNA10, RAF1, MLX, NPY2R, RAB27B, GATA1, FGF23, KL, MUC2, NGFR, FSCN3, CCL4, EIF4E, UGDH, PTPRF, PPM1A, FBXL6, DYNLRB2, PCSK9, KBTBD8, FKBP1A, IL17C, SFRP2, NXF3, VENTX, ABHD6, PEX10, CEL, OAT, AUH, SIPA1L3, CDH22, HYOU1, ATRX, RDH12, TGFBR2, PPP2R3C, POM121, PRPF31, GALNT3, PLAUR, TBX22, NUDT13, ARHGDIA, TPP2, PF4V1, EXTL3, HIPK2, TLR2, STK39, CALCR, ITGB2, NR1H2, ATP6V1D, PRSS8, MITF, SDCCAG8, ASB1, PDPK1, ZDHHC9, HOXB1, CCL7, SLC2A8, MGMT, LTA, DOCK8, EDARADD, PRICKLE1, PRKAA1, TNMD, IFNA13, WIPI1, CHST12, PRPF3, TICAM1, LSM5, ARL6IP6, PRTN3, TNNT3, FOXP1, SOCS1, MNT, GPC4, KCTD6, SGTA, PIK3R2, NDUFB5, VPS13A, MCTS1, ITIH5, KIF5B, LIF, MAPK11, RXRA, TPP1, GAL3ST3, COX10, HSPG2, NPHP1, NCAPG2, HUWE1, PSMD12, CEP290, CEP170, HERC1, IL4, PIGA, CLIC4, FGF13, NFKBIA, NCOA1, DNAJC6, MID1, TRIM14, CTLA4, ECE1, GTF2I, VASP, ATP6V1A, POLE4, PEX11B, NPM1, RAP1A, CLTC, VAMP3, PSEN1, TTC7A, HLA-DRB1, CCDC66, MEN1, ADAM18, FOXF1, DCX, SMARCB1, RPL31, PTPRN, MAP1LC3C, GHRL, XPR1, MADD, CPEB4, SH3TC2, ALOX5, AQP2, SMARCD1, BRIP1, PRKACB, C1QA, TIMP1, RBPJ, BUB1B, RAD51, KPNA2, SCNN1A, CTNNB1, ELOVL2, TRIM11, HYAL2, NOS3, VAMP8, BLK, TLK2, RBM10, PLCE1, RPL34, LMX1B, MYD88, TWIST2, RPL21, TAC3, GPHRA, SRP54, HS6ST1, IFT80, CTDP1, ATP6V0B, SHMT2, KLF7, SLC40A1, KCNK3, PRKCD, TACSTD2, DMXL2, TEK, AEBP1, NDUFS2, IFIH1, MVK, VEGFA, PSMB4, WIPF1, ATP6V1B1, CTNNBIP1, LAT2, PEX7, DST, HDAC2, ITGA4, GALK1, PSMD7, NCBP2, ISL1, IRS4, ABCG5, GPC1, RAE1, TTK, TUFM, LIME1, PSMA7, VAC14, ENPP4, AKR1D1, MYOCD, RAB21, STAR, PRKACA, TXNDC2, SMAD3, CCNE1, TLR9, LGR6, PKD2, OFD1, EFNB1, WDR73, FBXO7, NCK2, NUP62, ECEL1, ST3GAL1, GMPR, CCDC3, SACS, ENTPD5, SMS, AK2, PRLR, MCM8, REST, TBK1, MRPL9, RHOB, SMARCA2, GNPTAB, DAPK2, PDE4D, CUL4B, SERPINE2, SERAC1, SCNN1G, IFT81, UVRAG, WDR26, SIRT1, MELK, EHD4, PARP16, SMOC1, CD4, AMIGO1, LMOD1, EIF2S3, RBM8A, MAPK1, KPNA1, ITGA2B, IFI27, RPL35A, CCNB1, TK2, KHSRP, ANXA2, MEF2D, ARID5B, MME, PKN2, NTSR1, TMEM108, PCDHB13, SPAG6, IL33, SLC9A1, SNX5, GABRG3, RAD1, TNFSF18, MS4A1, NFKBIE, DCHS1, BANF1, IKZF3, NFASC, GTF2H4, PLEK, SOX6, UBE2T, TPR, CD244, SPAST, NUMA1, PARD6A, RIF1, RANGAP1, NUP210, EPN1, SNAP25, NOTCH2, DYNLL1, COL2A1, HSD11B1, PEPD, KCNE1, RPUSD4, FLT4, ZFP36, KCTD7, HLA-DRB5, ASXL2, SH3BP4, SMAD7, PSMC3, PPP1CB, KIF24, COL9A3, MORC2, KLRC2, PPID, CARD11, WNT3, ARC, CHD1L, GDAP1, MRPL44, ARL2, BOLA3, CHRNA9, MAP2K6, FUT8, GPSM2, RDH16, SLC35A5, SLC4A8, RHBDD3, KIF25, ITLN1, KIF23, IGF1R, RIPK1, MYH7, RAC2, NOTCH1, CACNA1A, ACSL1, RARRES2, FOXP3, COQ9, KIFC3, PIK3R1, TNC, OR52L1, RPS2, FASTKD2, MAP2K1, SGCG, CNNM4, NSD1, IFNAR2, IL18, CASP7, SLC39A14, PITX2, SLK, RPS6KA3, FYN, HELLS, MADCAM1, C4BPB, CACNG8, AKT1, B4GALT3, JUP, LEPROT, TAOK2, IER3IP1, OGFOD1, RYR1, TSPAN12, GTF2H3, FEV, SMC3, KCNQ3, JAK1, BMPR2, RET, LATS1, SYNE1, BLM, PCBP2, TRRAP, HDAC9, EXOSC3, PPP1R14D, RPS27, GRIPAP1, PCCB, PUS7, SEMA4A, FBXO2, OCRL, RELN, MRPL19, PDGFRL, DCUN1D1, HFE, PLP1, LAS1L, UBQLN4, RASA1, WDR1, OR51I1, TRPV6, DKC1, TAF1, MTHFR, IL10RA, MAN1B1, MAP3K1, SS18L1, MASTL, TRAPPC4, SLC6A8, FGF17, DVL3, SNRPA, HES5, CNIH4, RAB23, ZDHHC3, SNX6, RGN, VPS25, IL15, PTK2, CAV1, PHLDB2, ZFP36L2, DGCR2, DNAAF11, IDUA, ANKRD11, POLG, CDKN2B, SLC20A1, BMP2, SLC26A5, VPS54, ZDHHC7, ALG8, CAMK1G, ENG, ANK3, TRAF6, L1CAM, IFT57, RFXANK, ODC1, CCR2, WDR35, YWHAG, PLOD3, ZBTB16, TIA1, PPARA, NTN1, MATR3, SLC17A7, NFYA, ERGIC1, CEP55, RAB11B, MYOD1, GRIN2A, EPHB1, NFIX, DYNC2LI1, IL17RC, ARID2, PSMA1, CCR1, FGF9, SIN3A, ARHGEF12, CRIM1, ALDH3B1, FOXRED1, SFPQ, SORL1, GJA5, MCTP2, NARS2, IL6ST, SYT11, SIRT6, MEGF8, PLA2G12B, AURKA, MYOZ1, SASH1, IFT140, UBE2A, SLC9A8, SLC22A13, CASK, SLC26A6, ERN1, CRYBB2, HES3, CIB2, ZFP36L1, SRI, MTRR, FANCF, MAZ, SERPINA7, ALDH7A1, GLRX2, LRP1, WFS1, EBF3, GLI3, GCC2, MRPL40, AIFM1, DHX30, PEX12, NF1, ROCK2, KCNAB3, TIPE2, CLASP1, CYP2R1, SPP1, PSMD4, PGK1, PLA2G10, NPC1, RPL37, NUPR1, MAG, TRIM21, CNTNAP2, PTN, ALDH1A2, WRNIP1, B2M, BAD, SARM1, KLHL13, YME1L1, BIRC2, SURF1, ATP6V1B2, TRIO, BRAF, TTR, FXN, CDC14B, WDR4, XYLT1, RHOA, PPARG, CD40, ACADM, AACS, TCF12, SLC12A5, POLR3A, TPM2, STK36, KLHL12, FDFT1, PNPT1, KIT, APOL1, PSMD8, ATAD3A, OR56B1, FKRP, PKN3, LONP2, NUDT18, SPTAN1, RFX4, HOXB4, TCF20, ACP6, KCNK9, RPH3A, TACR3, RAB4A, G6PD, GSK3A, NPTXR, SLC8A3, CD74, TRPV1, DCTN1, ARG1, RFX5, KRT9, STXBP1, ATP1B2, KCNMB4, CRKL, MED12, TRIP11, ERBB3, CYP27A1, SLC25A19, PKHD1L1, SRA1, SOX7, ORMDL2, P2RX4, RPS17, RAB11A, HRAS, TRIAP1, KISS1R, PLEKHA3, SYT8, WDR12, C5AR1, CFL2, PPP2R1A, UBB, SYNJ1, ACSL4, SUPT5H, PTAFR, VPS35, SRC, KCNAB2, PSEN2, ZFYVE26, RELA, PKNOX1, CD209, MST1, CEP152, GAS6, P2RX2, ETFDH, POLR1D, NCSTN, C9orf72, HADHB, PDK3, PSENEN, FANCL, HCRT, TMEM38A, PSMA4, POT1, DDX6, ALOX15B, PF4, TUBB3, RORC, FBN1, RPL26, ARL3, CYLC2, LAMP1, APOL2, CAMK1D, DDX3X, PSMD1, TSSK6, F5, PPP2R3B, CHST3, MSH2, BRF2, SCG3, TNFAIP3, MAP3K7, FZD6, ARSG, ESR1, IRF3, KRT20, NBN, RBBP8, DAAM1, PELI1, ASNS, ABCC6, FOXJ1, COL4A4, KCNA6, DBNL, SLC6A11, PSME2, RAN, HLA-F, P2RX7, MKKS, PDE6G, PRMT6, MAGEL2, KCNN4, RABGGTB, NDUFAF1, ACTB, THBS1, PTPN11, GALC, DOCK6, RAB5A, SGCA, BICD1, RHBDF2, FDX1, NANOS3, MUSK, ITGB3, KIN, PLCG2, EMD, SLC29A3, ERCC2, PTPN22, GABRG2, PSMB1, ARFIP1, TSC2, PGAM2, SPTB, ATXN1, PIWIL1, EPHA3, TREX1, PHF8, TCIRG1, NSUN2, SEMA5A, PTK2B, ATG5, TPST1, ITPR3, DYSF, NFIB, PANK1, LAMB2, TTC8, FOS, FASLG, POLG2, CFB, KCNS1, PURA, TAF9, CYFIP2, SPRED1, RAB14, ROCK1, SKI, CPZ, SBF2, CEP57, CCNT2, ICAM1, GGA3, LEP, TRIM68, JMJD1C, COG7, PCDH17, CCNY, CPNE2, WNT1, PALLD, BAZ1B, BCL2, PPP1R1B, PIK3C3, NDUFS8, IL7, RTF1, SETD1A, NLRP1, INPPL1, HSPA8, RNF2, SLC45A2, ACVR1, PQBP1, GMNN, NDUFA12, TFR2, ALMS1, ADIPOQ, CACNA2D3, NAV3, LBR, TGDS, TGM1, CRELD1, ZNF8, MAPK3, MAN2A2, CCL21, RSAD2, FGF2, NDP, FBXW7, TRPV4, FAM3B, CFD, GNAO1, HLA-DPA1, ANK1, SPIB, POLE, PEX1, PCCA, TGIF1, PTPRK, ST8SIA6, WDR24, TREM2, NXN, HAAO, RHOG, AQP1, SIRT7, GFRA2, BAHD1, PEX13, ASTN2, ATF5, GPT, CITED2, PICALM, SQSTM1, TBC1D12, PSAP, BMP5, AGRN, CHRM3, PTGS2, MYADM, RTEL1, GAL, TRAF3, AMBP, SLC12A2, GSTM4, PEX14, ERCC8, MAD2L2, RAB27A, LYN, TCF4, TOP2A, IVL, SNRPB, COL13A1, IFNA7, PKP4, ERCC3, NT5C2, RIGI, POU4F1, RYK, TBX3, SNX1, AK3, PACS1, DYNC2H1, OR8H1, EVC2, SLC24A2, PKN1, SERPINB7, SLC25A11, APOC2, HDAC6, NPLOC4, POMT1, MYLK2, SREBF1, IMPDH1, XRCC5, PAK3, SLC30A10, ZC3H12A, GRIN1, MAP4K2, PSME1, CRLF2, RTN4R, DVL1, GPC3, PLOD2

Column: 12920_2022_1306_MOESM3_ESM.xlsx-GO_gene_sets_used_in_the_GSEA-Unnamed_97
Caption: Additional file 3. GO and KEGG gene sets used in the GSEA
Genes (1393): GCAT, ATN1, ZC3H7B, PSAT1, PARS2, NLE1, SKIC2, FUT8, WDFY3, HNF4A, KCTD7, TNFRSF1A, AP3B1, FGFR3, PPARA, G6PD, TRMU, RYR2, LETM1, TUBB3, STAT1, PIGW, FOXH1, DES, JAG1, OFD1, VPS4A, FGFRL1, CPAP, ARFIP1, PLAUR, MCC, NAP1L3, GPR35, TNFSF4, ALOXE3, PON2, TFE3, SLC7A6, CEP57, ARHGEF18, NR1D1, STK24, NDUFB6, RRM2B, NCOA1, ACTB, RALA, WWOX, KCNG2, APC, USP27X, BLVRA, NGFR, POMT2, OR2AG2, NPHP4, DNAJB2, IL18R1, SNRPD2, RPL35A, SOX18, PEX3, NMB, PIK3R5, SERPINI1, TRAK2, ATP6V1E1, POLG, TUBA8, ADAMTS4, PPFIA4, PSMA5, SPI1, RACGAP1, PLA2G6, RAB11FIP1, VKORC1, EIF4G1, ANGPTL6, TNRC6A, PDGFB, TINF2, ACSL3, MCPH1, RBM10, STC1, ADAM9, PRKCA, GPR137B, MAPK3, PRKCZ, TYMS, ST3GAL5, MTHFR, WNK3, XBP1, SIPA1, GDF5, FLNA, PROKR2, PER2, PDK4, CFL2, GMPPB, EP300, UBC, RPS27A, NCK2, DNAJA1, SOX10, UBB, PYCR1, SNRPN, PIK3CA, PKNOX2, TAF9, SMYD3, GHRL, SAC3D1, ATP13A2, CCT3, AIRE, CDKN1C, ALX3, OXSM, EFEMP2, PAK1, CLIC2, NPTN, PRKAR1A, TMSB10, F2R, OSGEP, CDC42BPB, PLAG1, MYC, TNNI2, SUMO1, NEUROD2, RARB, ACSS2, TLK2, HRAS, IRS2, SIN3A, PRTN3, MTDH, CCR2, JAK3, NSUN2, FHL1, MLH3, PTPRS, TPSAB1, GOLGA7, SBNO1, C3, EPAS1, ARSB, RPL22, NDP, TNPO1, KCND3, CLDN9, KCNMB4, LMBR1, ZFP36L1, PTPRN2, RP9, IL23A, PINK1, SORL1, DRG1, HERC1, REEP6, KIF11, TUBB2B, SWAP70, NUP205, BANF1, ESRRB, SPTBN1, HTRA2, ERCC6, SLC35B3, DNAJA3, ANXA1, HECW2, FBN1, SMARCAL1, LMOD1, KCTD5, CRYGN, VAPA, NOTCH1, KIAA0319, REEP3, FLCN, COG6, CHRNG, TNNT2, AHSG, ABCG8, GNPTAB, TNFSF10, KCNIP2, NR2F2, IGFBP5, ELN, UGDH, PSMA1, RND1, SPTBN4, DNM3, PGD, CNOT7, CHMP2B, DYNLRB1, MAF, ARF6, IL18, SPHK2, NLGN1, OTX2, GBE1, DAG1, REN, PPP2R2A, CLDN18, BARD1, HBA1, PTPN12, XRCC4, TP53INP1, USP9X, PSMD5, F2RL1, RBBP8, FDFT1, RPL10, PECAM1, PSMD2, TMEM98, FAM111B, SPIRE1, ITGA2, GOPC, LRRK1, ICOS, ODC1, HGF, OPTC, PRKG1, PRKCE, SCN9A, B3GALT4, TRIM36, FDX1, DAZAP1, BRCA2, ALMS1, PTCH2, FKBP4, SEH1L, SNAP29, PPM1A, HIF1A, ADA, JAM3, PLVAP, FOXK2, WDR73, IFIH1, MXI1, PSMA2, IGHMBP2, SLC20A2, GSTM4, ATF5, SETMAR, CXCL12, SLC2A3, PEF1, LATS1, IFIT2, ALOX15, LEP, LMAN2L, SCN3A, BIN1, TAF10, HSPB3, GTSE1, IRAK1, LSS, LRRTM3, CLCN4, CD59, CRB1, CCL5, PYCARD, SRR, LOXL3, NFKB2, ACACB, PSMD9, ABCA1, CDC14B, KLRD1, ARHGDIB, IQSEC3, OR52K1, UQCRB, ITGB8, DNMT3A, EDN1, IFNA14, MMRN2, MOCS1, MYH7, MTUS1, SLC39A8, CHEK2, LTF, DNAJC15, PALM, FGF19, SCFD1, ITGA3, IFI27, CSPP1, UBTF, C1QA, GMPPA, PDE3B, BNC2, GABRD, UBE3B, IGF1, TOP3A, NTNG2, MRAS, HK1, PPP2CA, PSENEN, ATP1A3, RPA2, SLC8A1, MAP1B, COL2A1, HIP1, PDGFD, RAB12, MUS81, PRNP, SLC38A2, LHX1, ZBTB20, PLA2G4A, DYNC1H1, IRF2BP2, PIGL, KCNAB2, ASAH1, IQGAP1, SMN2, PPP1R16A, AGTR2, ZNF16, RPS17, ANKS6, ANKRD26, IFT88, AXL, TNXB, MUSK, WT1, KLK1, TGIF1, STAMBP, CLTC, TRIM62, NUP98, EED, SCRIB, PANK2, GALK1, KISS1R, ALPL, INSR, MYO1B, MYCN, POLA1, MICAL2, FBXL15, CASP3, ITGA1, PEX1, IRF6, PRKCG, GNAI3, LAMP2, TRIM46, MAX, WNT2, PLCG2, CASP8, RPS18, SLC22A13, RHOB, SMARCA5, TOR1AIP1, RPS29, PPP6C, SLC7A8, LPIN1, PAX2, CDC40, MSH6, NOTCH2, MDM4, LIMK2, APLN, MYH11, IL4, TNKS, FGF23, PTPN6, CSTA, NHERF1, SMARCAD1, AUH, OR8J1, TAF1, TRAF7, EPC2, FECH, DPM2, CUL2, BRAF, CARD9, KCNJ13, GNAS, PHYH, KIF5B, KPNA1, CD3G, DUSP23, GLDC, IFT81, NDUFS1, NSD1, RPS7, RBPJ, CFC1, SP1, PRKAA1, SDHA, CEP135, COMT, PSMC4, ABL1, FANCD2, IK, RERE, VPREB3, LRP1, TBK1, LGALS8, ATRX, ARG2, GAL, CRKL, COL6A1, CCNY, SCN1B, COG7, PITPNB, NIN, RGN, DONSON, AURKAIP1, MRPL38, ANKRD17, VAV1, HES4, HSD17B4, DDX6, COQ9, ARRB2, PHGDH, PTS, NAGA, KIT, YBX1, KCNMA1, SLC34A3, WNT1, COQ7, TACR3, SYT7, NPPC, CRB2, NUP37, SH2B1, PALLD, VAX2, USP33, LY9, SLC8A2, TSKS, FBXL5, TP53, PDGFRA, TCF12, OR51F1, CCNB1, GSK3B, DALRD3, ZCCHC4, ANXA2, UPF3B, CDH22, SLC25A24, CRIPT, BCOR, CUL4B, COG1, MTM1, PTK6, IFNA8, CXCL9, LAMC1, LRRK2, ATP6V1B2, TRPV4, MT1A, HLA-E, CAMK2B, SPTLC2, DPF2, FGF13, ACHE, VHL, YY1, CRTC2, ISL2, TESK1, TNFSF15, MAPT, TYROBP, SEMA3A, MRPL1, PAK2, BMP2, FZD2, IL2RA, SLC39A14, HLCS, LAMA5, RIT1, SSH1, PCYT1A, GRIN2A, TMEM67, PPP1CC, GAMT, ATP6V1A, POMGNT1, NF1, B4GALT2, PSMD8, VCP, PLOD2, NCF4, IL16, IRF5, SF3B4, AFF4, METTL1, ICAM1, STOX2, MUC4, TRPV6, DPM1, USF1, ELAVL4, NR0B1, DNAJC7, BSG, GMFB, EIF2S3, GNS, GALC, MORC2, NSMAF, PXN, JUP, HOMER2, TPRKB, MAPRE1, ING2, RANBP17, TNFSF9, TEK, HSD11B2, SIL1, CORO1C, MAP3K7, ARFIP2, GBA2, RPL11, FBXW7, GNRH1, CNDP2, CCL3L1, PSMB10, PLA2G2A, CALR, ABCC11, CNOT4, MAPK15, RPS6KB1, TMOD4, BGLAP, OPA1, SMC3, ST3GAL2, ZC3H12A, KLRC4, RABL3, FASLG, SMG1, SLC25A1, RBM8A, FZD7, ANLN, BMPR2, MEN1, KRAS, FARS2, DHRS3, EXT1, GSTP1, PRKACA, PHOX2B, MUC5B, OAZ3, LEMD2, RAB3GAP1, STAC3, HDAC4, USP47, JAM2, FAS, SFRP2, LZTR1, PHLDB2, HPGD, ORMDL1, USP8, RAD21, PARN, PDHB, AKAP4, SEMA5A, NUB1, RPL18A, OR6F1, USP7, KCNG1, SDCBP, RPS10, LIMK1, MMP14, BCL11A, PTK2, PHB1, FANCE, CLIC4, IL12A, RPS20, HLA-DQB1, CINP, IMPDH1, PIGS, BRIP1, CDC6, RPS6KA4, ZW10, NCAPG2, NDUFA3, SCNN1B, MAP4K4, PYGO2, CDC42, RPS6, PHKG1, HOXA9, CERKL, RAN, VPS41, CNOT2, CCL19, HLA-A, WNT10B, SNX14, TMPRSS11A, TESC, IFT54, FCGR2B, POLR3A, SYNE1, CAV1, B4GALT6, RPS28, NCDN, FER, GAPDH, TNFRSF13C, DNAJC5, FFAR2, RAB11A, SMAD4, NFE2L2, HOXD13, ERCC3, FBXL6, KLF13, NEO1, FOXP1, DLL1, TNNI3K, CKAP5, NRG1, TMCO1, RAC1, FBLN5, MRPS7, SH3KBP1, NLRP3, PSEN1, EP400, TRIM37, KCNQ1, WNT7A, DKC1, RXRB, IFI6, CAV2, KRT10, PPP1CB, FBXO7, GHSR, LRRC8B, PPARD, ERCC5, DHX30, EXOSC7, HSPA1A, HABP4, CAPN3, GAA, ARG1, COX7B, UMPS, GRN, PDGFRB, AIFM1, SRP9, TRIB2, EIF2AK1, ARC, HLA-DRB1, MTR, DSC2, KCNB1, SEMA3C, MEGF10, MED25, SFXN1, RPS19, STRN, GRM4, USP14, ATP2A1, CNNM4, ANAPC4, TTR, SHMT2, PRKAG3, BPGM, PSMA7, PIGO, VASH1, PLCB1, CBL, TM7SF2, FBN2, RAD51C, NTSR1, TBL1XR1, MEF2A, DGAT2, LMNA, BAD, RAB13, SHC4, TP53BP1, DCPS, IFITM5, SLC10A2, SCO2, METTL3, CD74, ADAM19, CEACAM1, JUN, IRGM, SPINK6, SPAST, DHX40, COASY, TYK2, TRPM2, ARX, UVRAG, RCBTB1, RELA, CHD1, JMJD1C, DNAH1, SYT8, SLC27A1, RDH5, LRRFIP1, DPM3, RNF4, NPC1, SLC18A2, STK11, SBF2, APP, HLA-B, CTSK, ZBTB7B, CROCC, TRIM8, WRNIP1, ATRNL1, NFIB, PSMD12, UBE2A, PACS1, MRPS27, SDHB, NEK2, YWHAZ, ALS2, GATA4, ATP10B, EREG, DISC1, INPP5F, FABP5, LTBP1, PLXNA3, BLM, BAZ1B, CELSR1, WNT3, VAMP4, BMF, TMEM126A, CHD7, TBXA2R, MFAP5, TTC8, SYT3, CD47, DYNLRB2, AUP1, POU3F2, IFT52, RAB6A, AATF, ERCC2, SNRPA1, SLA, KIF14, DYNC2LI1, SYP, ERGIC3, GABRG2, PTEN, KREMEN1, MAP2K2, ITGB2, IL4R, LATS2, CACNA1D, PTPRC, B3GALT6, LBR, PDE4D, HYAL3, AXIN2, TASP1, SLC4A2, TFDP1, PSMB7, HERPUD1, HORMAD1, SMAD6, ABCE1, KIF23, NRAS, KCNH6, OPN1MW, COL7A1, SNRPE, YME1L1, ESR2, PF4, DNASE2B, ONECUT2, PTPRO, PHEX, ATP7A, BIN3, KRTAP5-7, EHD3, NEDD4L, ANK1, ERCC4, B3GAT3, PTGS2, TBC1D7, CHN1, TPM3, FRMPD4, TRPC5, PLA2G10, EIF2AK2, CD320, PDSS1, ACOT11, AZU1, PAF1, BID, CDKL5, MCFD2, STIM2, ITPR1, TLR4, KCNS2, FZD3, TBC1D2, AKT1, PPP1CA, CIB2, PEX14, GTF2H4, SNX12, NOS3, CIAPIN1, EPN1, RPL37A, KCNAB1, PCDHB9, SERPINB9, FKRP, KIF5A, PAXIP1, STX16, MC1R, SAA1, NAV3, TOLLIP, PSMB1, IL1RAPL1, HOXB3, RAD52, RIGI, SLC17A7, PIGY, ARHGEF10, PTGER4, UBE3A, EZH1, STX12, S100A14, SPRED1, POF1B, DCTN1, RAB5C, PIGH, DPH1, PUM2, RXRA, BMP6, RUNX2, REST, IGF1R, CHMP6, PSMB5, KCNN3, RAD51, MYL4, MBTPS2, APOA1, ANAPC1, CHD8, UNG, ITGA2B, TNFSF12, PCDH17, MAN2C1, ALG8, MRPL49, RICTOR, BCL2L1, EPHB2, PLA2G12B, ALG12, ATP6V1G2, ALAD, DDR1, GRIK2, VPS35, CUL4A, CDK5R1, SIX4, L3MBTL2, ACAD11, BTD, NUP188, JAG2, MED12, TFPI, MID2, PCNA, ITGA5, IDH3A, PPP2R5B, ISG20L2, ACBD5, HAVCR2, GPD1L, RIOK2, KPNA2, TBX20, IFNG, ARRB1, MEF2C, IQSEC2, ITGAM, STOML2, LRRC32, NOC2L, SMAD3, AQR, CDH15, ATP2B4, TBC1D10A, NSL1, CAT, CUL1, SMO, BICD2, SLC9A2, MLH1, HCCS, DNAJC19, STYX, FLII, CALM1, PAWR, SNAP25, HERC5, HCLS1, SEMA3G, CRLF1, MAGEA3, SMG7, GALT, PLCB4, CYP26C1, NLRP1, SYNJ2BP, CTSH, BDNF, KIF13A, KMO, EIF2AK3, MADD, NDUFB8, CALCR, HSPG2, C1QB, UMOD, TGFBR1, SLC35B4, GCH1, DHH, RUVBL1, HIRIP3, RETN, NDE1, IL6, MRPS34, NDUFB11, MAP3K9, ABCB11, FTO, PRDM15, MRPS14, PCDH11X, IL7, PURA, RARA, NPC1L1, PRKCSH, NR2E1, MYOM2, FAM50A, PEX11A, SMARCA4, THBS1, SCARB2, BRCA1, NUF2, ARHGAP4, CHORDC1, POLE3, F7, RPL32, NTRK2, BNIP1, FFAR3, RPL23, RABGEF1, PMAIP1, PLAC8, STEAP4, PML, IL10, RASGRF1, IL21, SETBP1, MFHAS1, MAPK1, EPHA4, TAF2, TWIST2, MAML3, TAPBPL, TSPYL2, ATM, USP12, RGPD4, WRN, ABCA4, SCPEP1, APBA2, C12orf57, FLOT2, PDZD11, CYFIP1, FREM2, PPIA, TMEM38B, SENP2, OR2V2, CD177, GDNF, GPT2, HMGB3, PLEKHB2, MIB1, COL5A1, AP4S1, COBL, PRKCH, CYP27B1, GRIN2B, MTFMT, GALNT9, ETS1, TTN, TNFRSF14, POLR1D, APOA2, CNKSR2, TAP1, SERPIND1, CUL3, GUCA2A, DZIP1L, SLC6A8, COX6B1, CYP26B1, PTPN23, HINT1, LAX1, INS, ZNF41, CRELD1, SENP6, STUB1, FOLR1, RILP, GATA3, FOXC1, RYK, RHOBTB3, IL6ST, RASGRP1, SNCA, SLC35A2, RHOC, SDAD1, FGB, GAB1, PHACTR1, CDT1, CD19, PROK2, OR51I2, SLC4A5, GPM6A, MKRN3, SHOC2, FOXC2, MAD2L1BP, CDK8, EML4, RPS15A, DLX4, ACOX1, AVP, TNIK, COL4A1, FKBP1B, LRRC8C, BPI, RPL37, SYT11, NKAP, PIP5K1C, PHPT1, MAPKAP1, LMAN1, TREX1, NFIX, COX10, MAN1B1, NUP133, CUL7, DDA1, BTK, ATF3, KCNK9, NFKB1, ATP2B1, HOXB5, EDA, RCC2, HSD17B6, NFKBIL1, CTNNBIP1, PSME2, ISG20, RTN4, PIK3CB, SLCO3A1, GPC4, TFIP11, TLR2, GABRP, ATP6V0D1, HSF1, NOX4, RASA2, SPIB, PKD2, TRIP11, NIPBL, DDX19A, PIGM, NHLH2, MDH2, AIP, SLC6A12, CASK, PDPK1, ZNF544, DOCK8, PIGA, FAM89B, ABCC6, CXCL11, MDFIC, PAK3, VIM, MRPS28, KISS1, HEY2, PSMD10, RPS3, ACTR10, GLP1R, SLC45A3, ING5, TCF7L2, BCAS3, GIT1, SOX6, CD247, EXT2, MGAT2, RAB11B, BMX, VASP, WNT11, PLXND1, RBX1, TOP1, SLC25A11, DNMT3B, CCDC47, KCNA1, ITGAV, PTPRM, ROCK2, NCOR2, PPM1B, MAD2L1, ENY2, GTF2H5, TLR3, PMP22, CDK5RAP2, GPAM, KPNB1, ACLY, ADAM17, CCL23, CBFA2T3, MBP, FAH, MAP2K7, TRPV5, NXF2, ATG9A, PCK2, GPC1, THBS4, MLYCD, NRP1, ZBTB7A, HLA-G, HCFC1, PDE6D, ESPN, NEB, RGR, ARF1, RAF1, PPP3CB, DYRK1A, DCLRE1C, WDR19, G6PC3, TWIST1, DPAGT1, SLC18A1, SLC11A2, GLI3, DDX59, SLC23A2, SLC2A5, GRB2, HIP1R, MNS1, NPPA, TNF, SRF, CCL13, GPR37, MSH3, GSR
